Paper: PMC12246144
Gene lists read by software from the paper's tables and supplementary files (Rummagene). Names were converted to human gene symbols, whatever the organism studied; row order is not kept.

Column: 43856_2025_999_MOESM1_ESM.pdf-1-Unnamed_0; 43856_2025_999_MOESM1_ESM.pdf-3-Unnamed_0; 43856_2025_999_MOESM1_ESM.pdf-4-EV; 43856_2025_999_MOESM1_ESM.pdf-5-EV; 43856_2025_999_MOESM1_ESM.pdf-6-Unnamed_0; and 6 more
Genes (9): CD2, ITGA5, F3, CD8A, CD24, PTPRC, CD19, CD4, CD209

Column: 43856_2025_999_MOESM4_ESM.xlsx-Suppl_Data_S2-Unnamed_1
Genes (24): CD9, ITGA5, CD81, CD63, CD4, CD69, NCAM1, CD209, CD19, CD14, PECAM1, CD8A, PTPRC, ITGB1, GP9, CD2, CD24, CD44, F3, SELP, CD40, CD86, MCAM, ROR1
